Paper: PMC11930153
Source: Rummagene, which extracts columns of genes from supplementary tables. Genes are given as human symbols even where the study used another organism, and not in the table's order.

Column: mmc2.xlsx-LD_expansion_eQTL-Unnamed_5
Genes (562): FAM219B PLA2G6 DOCK7 SLC4A11 DDX6 PSMG1 ROGDI AS3MT SMIM19 ULK3 ZSCAN16 PIP5KL1 PHGDH ADI1 MYH11 PRMT7 TREH DNMT3B PPIL3 LEMD2 VSTM4 CLIC4 GRB14 AKNA MTSS1 FHL3 WT1 SPAG7 NUDT2 RHBDD2 H2BC5 ECM1 CRIM1 WDR73 MGRN1 ANKRD36 RERE PCSK6 MAEL ARHGEF19 BHMT2 POLE4 DCBLD2 CLDN23 FUT2 RCAN2 KANSL1 IFFO2 AFMID CHRM2 GOLGA6L10 LRATD2 LCAT ADCY5 FCRLA NNT VMA12 EMC1 DAPK2 CDK2AP1 FAM178B HLA-DQB1 ZNF362 POU5F1 MAPT ACKR3 CAPN12 TMED4 SPATA33 REV3L WDR46 RPP25 NAV1 P2RX4 SIK3 CACFD1 SURF1 FEM1A FGF7 LRPPRC ARHGAP42 BAIAP2L1 CLCNKB SNRNP35 CDK10 BAK1 IFNAR2 CLU KCNJ2 SOCS5 TCEA3 SGIP1 FOXP4 LRGUK C15orf40 GBA2 TRIM65 TGFBRAP1 KLK10 CALR KANK2 TFPI PHF2 IFT122 MAPRE1 ARL6IP4 HLA-DQA1 NUP133 SPON1 TFAM POMZP3 BTN3A2 PPM1E TRAPPC4 CHRNE NINJ1 ACAD10 DCAKD CUL4A NECTIN2 SLC25A51 TMEM116 ITSN1 TRMT61A ZSCAN26 PIEZO1 SPG7 SPIRE2 PFDN1 ARL17A UBN1 ZBTB1 DUSP29 BACE2 DMGDH EFNA1 PKDCC CBFA2T3 NPR2 GPR157 THBS3 IP6K2 GLOD4 HLA-A CKB REEP3 OR2H2 EXOC4 BARD1 ZKSCAN3 EEF1AKMT2 SWAP70 IGSF9B ZBTB38 MYO18A TMEM258 VPS29 OLFML3 SQLE MEF2D C1QTNF4 IZUMO1 NOSTRIN GNB4 FCGR2A H2AC8 BLTP3A RGS6 CASP3 SOCS4 CCDC158 IRF1 EXOSC6 ABHD17C MRPS21 TIMM44 EHBP1L1 ACTN4 AOPEP RAI14 AMZ1 MPHOSPH9 HFE ARL3 TICAM1 ATP13A3 MICA C16orf86 DOK4 TULP1 SDCCAG8 ACTR10 ZNF500 SYNPO2L IL10RB GAPVD1 PEX7 OLFM2 RASIP1 CAV2 ATP8A1 PEMT FAM89B ABO A4GALT TJP2 TSNAXIP1 IP6K3 GBP3 TNFRSF1A MYO9B VAMP2 DHRS11 CFAP61 HYAL1 PRKAR1A HACE1 RRP15 PPCDC PITX3 TMEM184B FBXL22 HLA-B B3GALT2 GCDH GPAT2 PNMT TMEM17 ZCCHC24 EMILIN3 TC2N GNLY ACP2 TSKU VDAC2 PIANP ANKRD13B BTN3A3 CASKIN1 CEACAM21 COLEC10 DLK1 CTC1 NELFCD STRADB SLC68A1 ATP5F1E PPIF PXMP2 ARNT CAV1 RCCD1 MRPL33 RAB40C HTR2B NPPA FANCA SLC2A12 PLAU LRMDA TMEM97 SH3RF3 GNA12 TBC1D7 HSPB7 TOM1L2 PROK1 GRAP2 CTSS MFHAS1 ZNF664 ZNF165 SPARCL1 PLEKHA4 ADRA2B ALDH2 ATPAF2 ZNF607 CDC123 MDK BRI3 SEC24C CEP170 HAPLN4 MRM1 BTN3A1 MADD DDX55 AGER C1QTNF7 HLA-G IQCE DGKG RNASEH2B ZNHIT3 FAM13B PRCD EEFSEC FAM78A CTDSPL ASCC2 RBM38 SMG7 DDR1 KYAT3 SLC25A27 GCK ADD1 EFNA3 C1orf226 C17orf107 SLC45A1 SCAMP5 SERPINB6 MEI1 PPP1R11 ADAMTS7 ZNF843 CLCN6 CCDC157 OAF COX5A B3GNT7 SLC25A26 RNF215 ACAD9 RPN1 CILP2 CYGB PXN TULP2 CASP8 UBAC2 NEIL2 DMAP1 CENPU TSPAN33 MSL1 LPL CLCNKA PYROXD2 SLC44A3 PSD3 TYRO3 CASQ2 HSD17B13 EHD4 CD36 SNCAIP SLA2 SP5 SPC25 LRRC37A2 ARHGAP27 NPR3 FIGNL1 ENO1 COX6A2 RAD1 PTCH1 B3GNT2 POFUT4 ITPA PPP1R15A LGALS1 LRRC37A NARS2 PLPP7 TBPL1 CALM2 ECT2L MTRFR TOP2B HPS1 ALPK3 SF3A3 VPS33B SPTBN1 FIBP GGNBP2 PPP1R1B REEP2 WDR59 STBD1 IGF1R UNC45A NUDT16L1 CAMK1D AACS TDRD6 FAHD2B LSG1 LRCH1 BTN2A1 MAMSTR TNPO2 PKP2 EHD3 PEF1 PACRG KMT5A PRELID3B ADSL NMT1 FADS1 NQO2 NR4A3 ATP6V0D1 BRK1 HLX DDIT4L HOMER2 PSORS1C2 SCAPER UBOX5 ITPRIPL1 BORCS7 PDLIM4 TCF19 ACTN2 PPP1R3C FLACC1 WDR6 ZFP57 NCOA1 ABLIM2 FNTA ILRUN RBM6 BNC1 AMACR RAD9B GATAD1 ARFGAP3 ACBD4 BMPR1B MYOZ1 HOOK3 FBF1 PSORS1C1 CCHCR1 IK HOOK2 CCDC122 CMSS1 TM6SF2 SPMIP6 LACTB LIPA EIF5 DESI1 CCDC92 CSTPP1 HLA-C TBC1D23 ABCC8 SRR NRTN PGAP3 AGAP5 H3C6 LCA5L ADD3 VPS53 OGFOD2 NOS1AP FCGR2C ESRP2 ABCB9 BHLHE41 NCR3LG1 SRP19 UTP11 PMEPA1 TPCN2 POLR1H FEZ2 PLEKHM1 NSF ZNF391 ATF1 IDH2 ZC3H11B SNX32 SLC12A4 L3MBTL2 PLCD1 ERBB2 PLCD3 B4GALT6 GALNT2 TBX20 THSD7B TRAK1 MAPK1IP1L SURF6 MFN2 FDFT1 MBD4 NIPSNAP1 HSD17B14 SLC45A2 SFXN2 STK17A ZNF322 C1orf115 HMGN4 COMMD7 FBXO34 SNX13 VILL DNAJC9 STRIP2 CYB5R3 MTMR3 CYFIP2 SERHL2 NDUFS2 KCNJ5 CABLES2 TRIM8 RALGPS2 TXK CSK MICB SKIC2 POLDIP3 VARS2 MYO19 ADAMTSL4 HLA-DQB2 TMEM50B B4GALNT3 RNF39 RPS18 L3HYPDH TNFRSF11B LPAR2 PSME4 RPL13 JPH2 PGS1 SF3A1 TMEM252 ANO7 IQCJ-SCHIP1 CLDN10 SRA1 SNRPC LY6G5B GBA1 ADAM19 MAP4K4 ARHGEF39 FADS2 C19orf44 TARS2 PACSIN3 C4A CTSB CEP41 TMEM8B
